Paper: PMC12659707
Gene lists read by software from the paper's tables and supplementary files (Rummagene). Names were converted to human gene symbols, whatever the organism studied; row order is not kept.

Column: peerj-13-20374-s025.pdf-0-Unnamed_4
Genes (8): CD82, CRYBG1, DENND2B, KLF6, MMP11, SDCBP, ST13, ST7
